Paper: PMC13812052
Source: Rummagene, which extracts columns of genes from supplementary tables. Genes are given as human symbols even where the study used another organism, and not in the table's order.

Column: Table_6.XLSX-Supplementary_Table_S6-Subject_gene_name
Genes (42): AHR ATP8A2 CANX CCL16 CD40LG COLQ CYGB DUT FGR FLVCR1 GLI3 GYPA HLA-B HLA-C HTT IFNA1 IFNGR1 JMJD6 LBR LIPG MERTK MYCBP2 NFKB1 PCNA PDC PLAT PRRT2 RECQL4 RFXANK RPA1 SAT1 SH2D1A SPINK1 SSB TBPL1 TKT TNF TNFRSF10B TNFRSF6B TRIP10 TXN VIM

Column: Table_6.XLSX-Supplementary_Table_S6-Object_gene_name
Genes (19): ENG FGR GSTZ1 GZMB HLA-A HLA-C HRK HTT IFNA1 ITPR1 NFKB1 PLAT RIPK1 SAFB SFN SMN1 TNFRSF6B TYRP1 WWOX

Column: Table_8.XLSX-filtered_gene_relations-Subject_gene_name
Genes (84): AHR ALAD ATM ATP8A2 CANX CCL16 CD40LG CDA CFTR CISH COLQ CSF2 CTCF CYGB DDX6 DMD DUT EBP FANCB FGR FLVCR1 GLI3 GYPA GZMB HLA-A HLA-B HLA-C HTT IFNA1 IFNB1 IFNG IFNGR1 ITPR1 JMJD6 KIT LBR LIPG MAP2K4 MEFV MERTK MICB MTHFR MX1 MYC MYCBP2 NCF4 NFKB1 NOS2 NR3C2 PCNA PDC PLAT PRRT2 RBPJ RECQL4 RFXANK RIPK1 RPA1 SAFB SAT1 SH2D1A SLAMF1 SMN1 SOD2 SPINK1 SSB STT3A TBL1X TBPL1 TGFB1 TKT TNF TNFRSF10B TNFRSF6B TNKS TPI1 TPO TRIP10 TXN TYRP1 UMOD VDR VIM WWOX

Column: Table_8.XLSX-filtered_gene_relations-Object_gene_name
Genes (81): ADA AHR AKAP1 APC ATP8A2 ATR BTK CANX CCL16 CD40LG CEBPB CEBPZ COLQ CSF2 CYGB DECR1 DUT ENG FECH FGR FLVCR1 GSTZ1 GYPA GZMB HLA-A HLA-B HLA-C HRK HTT IFNA1 IFNB1 IFNG IFNGR1 ITPR1 LBR LDHA LIPG MAPK8 MERTK MX1 MYC MYCBP2 NFKB1 NOG NOS3 PCNA PDC PIGR PLAT PREB PRRT2 RECQL4 RFXANK RIGI RIPK1 RTEL1 SAFB SAT1 SCYL1 SFN SH2D1A SHH SLAMF6 SLC26A5 SMN1 SSB TBPL1 TF TKT TNF TNFRSF10B TNFRSF6B TRIM63 TRIP10 TWIST1 TXN TYRP1 VIM VIP WWOX XIAP
